Gene lists read by software from the paper's tables and supplementary files (Rummagene). Names were converted to human gene symbols, whatever the organism studied; row order is not kept.

Genes (5): FGF4 GAPDH FGF3 CCND1 FGF19
Column: fphar-13-918317.nxml--Gene
Caption: iQ5 Real-time PCR system. The primer sequences used in this study are listed in **Table 2**  Primers used for real-time quantitative PCRFGF3FGF4FGF19CCND1GAPDH

Paper: PMC9260114
